Paper: PMC11721302
Gene lists read by software from the paper's tables and supplementary files (Rummagene). Names were converted to human gene symbols, whatever the organism studied; row order is not kept.

Column: jciinsight-10-182209-s282.xlsx-S3A-Relative_levels_of_mitochondrial_proteins; jciinsight-10-182209-s282.xlsx-S4B-Relative_levels_of_mitochondrial_proteins
Genes (6): C2 MT-ATP8 MT-CYB MT-ND1 MT-ND2 MT-ND5

Column: jciinsight-10-182209-s282.xlsx-S3B-Relative_levels_of_mitochondrial_proteins
Genes (13): ATP5F1B ATP5F1C COX5A CYC1 NDUFA10 NDUFA8 NDUFB8 NDUFS1 NDUFS2 SDHB SDHC UQCRC2 UQCRFS1

Column: jciinsight-10-182209-s282.xlsx-S4D-Relative_levels_of_mitochondrial_proteins
Genes (15): ATP5F1B ATP5F1C COX5A CYC1 NDUFA10 NDUFA8 NDUFB8 NDUFS1 NDUFS2 SDHB SDHC UQCRC2 UQCRFS1 UQCRH UQCRQ
